Gene lists read by software from the paper's tables and supplementary files (Rummagene). Names were converted to human gene symbols, whatever the organism studied; row order is not kept.

Genes (12): BRD4, CYBB, EGFR, HMGB1, HMOX1, IL6, KEAP1, NOS1, NOS2, NOS3, NOX1, SOD2
Column: 41419_2020_2672_MOESM2_ESM.docx-0-Gene
Caption: used according to the manufacturer’s instruction. Primers for individual genes are given in Table **S1**  Table S1

Paper: PMC7295752
